Gene lists read by software from the paper's tables and supplementary files (Rummagene). Names were converted to human gene symbols, whatever the organism studied; row order is not kept.

Genes (34): KITLG MX2 ACD FMN1 BAP1 IRF4 CDKAL1 CYP1B1 MC1R NFIC ASIP CASP8 OCA2 CDKN2A PARP1 FTO TYR HDAC4 GPRC5A SETDB1 MTAP TERF2IP CDK4 TASOR2 TERT DOCK8 SLC45A2 POT1 SYNE2 ATM FGFR3 PPARGC1B TTC7B PLA2G6
Column: fmed-08-635316.nxml--Gene
Caption: have been described in PTEN, AKT3, CDKN2A, CCND1, CDK4, RB1, TP53, MDM2, and ARID2 (**Table 2**)  Driver mutations and the transition to invasive and metastatic disease (65, 66, 69)BRAF (2)NRAS (2)NF1 (2)TERTGNAQHRASPTENAKT3CDKN2ACCND1CDK4RB1TP53MDM2ARID2

Genes (15): ARID2 CDKN2A RB1 GNAQ CDK4 TP53 HRAS TERT BRAF AKT3 MDM2 CCND1 NF1 NRAS PTEN
Column: fmed-08-635316.nxml--Genes

Paper: PMC7933521
